Paper: PMC10670905
Source: Rummagene, which extracts columns of genes from supplementary tables. Genes are given as human symbols even where the study used another organism, and not in the table's order.

Column: foods-12-04072.nxml--Candidate
Caption: A3. Crystallographically resolved structures were derived from the Protein Data Bank (PDB) (IDs in **Table 1**)  Non-Covalent Binding Scores for LepteridineTM to Active Site of Candidate Inflammatory Mediators using Molecular Docking Simulation. Docking structures are Protein Data Bank (PDB) structure references. Compounds compared with LepteridineTM for similarity in candidate docking scores are listed in Figure A3. Abbreviations: Cyclooxygenase-2 (PTGS2), Matrix metalloproteinase (MMP), Aminopeptidase N (ANPEP), Heat shock protein 90 (H90), Janus kinase (JAK), Pyruvate carboxylase (PC), TGS2, Endothelin B receptor (EDNRB), transglutaminase 2 (TGM2)MMP9EDNRBPTGS2JAK1HSP90PCTGM2ANPEP
Genes (7): ANPEP, EDNRB, JAK1, MMP9, PC, PTGS2, TGM2
